Paper: PMC9794320
Gene lists read by software from the paper's tables and supplementary files (Rummagene). Names were converted to human gene symbols, whatever the organism studied; row order is not kept.

Column: medi-101-e32318-s003.xlsx-Sheet1-343_remarkable_DEGs_were_identified_by_RRA_111_up-regulated_DEGs_and_232_DEGs
Genes (340): A2M, ABCA8, ABI3BP, ACOX2, ACTA2, ACTC1, ACTG2, ACTN1, ADAMTS1, ADGRA2, ADH1B, AEBP1, ALDH1A1, ALDH2, ANG, ANLN, ANTXR2, ANXA10, ANXA5, AOC3, APOD, ASF1B, ASPM, ATP1A2, AURKA, AURKB, AXL, BIN1, BNC2, BUB1B, C1S, C7, CA2, CA9, CALD1, CAMK2N1, CASQ2, CAV1, CAVIN1, CAVIN2, CAVIN3, CCN2, CCNB1, CCNB2, CCND2, CDC20, CDCA5, CDH11, CDH3, CDS1, CDT1, CEACAM6, CELSR3, CENPM, CEP55, CFD, CKAP2L, CKB, CKS2, CLIC3, CLIP3, CNN1, CNN3, COL15A1, COL16A1, COL1A2, COL3A1, COL5A1, COL6A2, COL6A3, COLEC12, CORO1C, COX7A1, COXFA4L2, CPXM2, CRH, CRISPLD2, CRYAB, CSRP1, CTSE, CXCL12, CYBRD1, CYGB, CYP1B1, DACT3, DCHS1, DCN, DDR2, DEGS1, DES, DIXDC1, DPT, DPYSL2, DPYSL3, DTL, DUSP1, EBF1, ECRG4, EDNRA, EEF1A2, EFEMP1, EGR1, EMILIN1, EMP3, EPDR1, ERO1A, ESM1, EVPL, FAM107A, FAM43A, FBLN2, FBLN5, FCRLB, FGF9, FGFR3, FGL2, FHL1, FILIP1L, FLNA, FLNC, FOXF1, FSCN1, FXYD6, GAS1, GAS6, GATA5, GHR, GJB2, GJB6, GNG11, GPT2, GPX3, GSTM5, GYPC, H1-2, HLF, HMGB3, HMMR, HSD17B6, HSPB2, HSPB6, HTRA1, IGFBP3, IGFBP6, IGSF9, INA, INMT, ISG15, ISLR, ITGA5, ITGA8, ITM2A, ITPR1, JAM2, JAM3, JAZF1, JUP, KCNMB1, KCTD12, KIF20A, KIF2C, KLF2, KLF9, KLHL5, KRT14, KRT16, KRT20, KRT7, KRT8, LAD1, LAMB2, LDB2, LGALS1, LHFPL6, LIMS2, LMCD1, LMNB2, LMOD1, LUM, MAMDC2, MAP1B, MAP3K20, MAPK13, MCM4, MDK, MEF2C, MELK, MFAP4, MFAP5, MGP, MIF, MMP1, MRGPRF, MSRB3, MXRA7, MYADM, MYH11, MYL9, MYLK, MYOT, NBEA, NCAPG, NDN, NECTIN4, NEXN, NFIA, NFIB, NR2F1, NUSAP1, NXN, OCIAD2, OLFM1, OLFML1, OLFML3, P2RX1, PAFAH1B3, PALLD, PAM, PBK, PCLAF, PCOLCE2, PCP4, PDK4, PDLIM3, PEG3, PELI2, PFKFB4, PGM5, PI16, PID1, PLA2G2F, PLAC9, PLEKHO1, PLPP3, PLSCR4, PMP22, PNMA1, PPP1R14A, PPP1R14B, PPP4C, PRC1, PRICKLE2, PROS1, PRSS8, PRUNE2, PTGDS, PTGIS, PTGS1, PTK6, PTPRR, PTTG1, RAB25, RADX, RAMP1, RANGAP1, RARRES2, RASL12, RBPMS2, REEP1, RGL1, RGS1, RGS2, RHOJ, RNASE4, RNF150, RRAS, S100A14, S100A9, SACK1H, SBK1, SBSPON, SCARA5, SCNN1G, SDC1, SELENOM, SEMA3F, SERPINA3, SERPINF1, SERPING1, SETBP1, SFRP1, SFRP2, SGCE, SHMT2, SLC24A3, SLC2A1, SLC6A8, SLC9A9, SLIT2, SMOC2, SMTN, SORBS1, SORBS2, SOX4, SPAG4, SPAG5, SPARC, SPARCL1, SPON1, SPP1, SPRY1, SRPX, STON1, SYNM, TAGLN, TCEAL2, TCEAL3, TCF21, TCF4, TCN1, TGFB1I1, THBS2, TIMELESS, TIMP2, TK1, TLCD1, TM7SF2, TMEM119, TMEM158, TMEM54, TMOD1, TOP2A, TPM1, TPM2, TPX2, TRIP13, TSHZ3, TTK, TUBB6, TYMS, UBE2C, UBE2T, UHRF1, VEGFA, VIM, WDR72, WFDC1, ZBTB16, ZBTB20, ZEB2

Column: medi-101-e32318-s004.xlsx-Sheet1-The_blue_module_of_WGCNA_had_67_genes
Genes (76): AEBP1, ALDH2, ANXA5, AXL, C1S, CDH11, CLIC3, CNN3, COL15A1, COL16A1, COL1A2, COL3A1, COL5A1, COL6A2, COL6A3, COLEC12, CRH, CRISPLD2, CYBRD1, CYP1B1, DCN, DDR2, DEGS1, DPT, EDNRA, EEF1A2, EMILIN1, EMP3, EVPL, FBLN2, FBLN5, FGFR3, GAS1, HTRA1, IGFBP3, IGFBP6, ISLR, KRT20, KRT8, LAMB2, LGALS1, LUM, MFAP5, NDN, NXN, OLFML1, OLFML3, PAFAH1B3, PAM, PID1, PLA2G2F, PRICKLE2, RAB25, RARRES2, RGS1, SCNN1G, SEMA3F, SERPINF1, SERPING1, SFRP2, SLC24A3, SLC6A8, SPAG4, SPARC, SPON1, TCF4, THBS2, TIMP2, TLCD1, TM7SF2, TMEM119, TMEM158, TMEM54, TUBB6, VEGFA, VIM
